Paper: PMC11797869
Source: Rummagene, which extracts columns of genes from supplementary tables. Genes are given as human symbols even where the study used another organism, and not in the table's order.

Column: fdmed-04-1168645.nxml-Table_2-Gene
Genes (10): TASL TLR7 CXCR5 GPR78 VGLL3 TLR8 IRF5 CD40LG BTK CXCR3
